Paper: PMC10101853
Source: Rummagene, which extracts columns of genes from supplementary tables. Genes are given as human symbols even where the study used another organism, and not in the table's order.

Column: 41588_2023_1321_MOESM8_ESM.xlsx-oncoplot_data-y; 41588_2023_1321_MOESM8_ESM.xlsx-proportions_data-x
Genes (57): ABCB5, ADGRL4, AGBL1, ANKS1B, ANTXR2, BAP1, CDKN2A, CNTNAP2, CSMD1, CTNNA3, DDX3X, DLG2, DNAH1, DNMT3B, ERG, EYS, FAT3, FBXW7, FGF12, GPC5, GRM8, KCNH7, KMT2D, LATS2, LINGO2, LRP1B, MGA, MTAP, MYH9, MYO5A, NCOR1, NCOR2, NF1, NF2, NIN, NRG1, PBRM1, PCDH15, PLCB1, PTCH1, PTK2, PTPRD, RBFOX1, RHOA, ROBO2, SETD2, SETDB1, SGCZ, SLC24A2, SMYD3, SRGAP3, TP53, TRAF7, TTC28, UNC79, USH2A, WWOX

Column: 41588_2023_1321_MOESM9_ESM.xlsx-Fig_5a-Event
Genes (62): ABCB5, ADGRL4, AGBL1, ANKS1B, ANTXR2, ARHGAP5, BAP1, CDKN2A, CNTNAP2, CSMD1, CTNNA3, DDX3X, DLG2, DNAH1, DNMT3B, EYS, EZH2, FAT3, FBXW7, FGF12, GPC5, GRM8, HLA-A, KCNH7, KMT2D, LATS2, LINGO2, LRP1B, MGA, MTAP, MYH9, MYO5A, NCOR1, NCOR2, NF1, NF2, NIN, NRG1, PBRM1, PCDH15, PIK3CA, PLCB1, PTCH1, PTK2, PTPRD, RBFOX1, RHOA, ROBO2, SETD2, SETDB1, SGCZ, SLC24A2, SMYD3, SRGAP3, TBCE, TP53, TRAF7, TTC28, UNC79, USH2A, WNK2, WWOX

Column: 41588_2023_1321_MOESM9_ESM.xlsx-Fig_5b-Feature
Genes (17): CBX8, CCND2, CNTFR, CYP1B1, DKK2, FOXC1, HOXA5, KCNA1, MT1G, NPTX1, OTX2, SALL1, TCF7, TRIM15, UCP1, VSNL1, WT1

Column: 41588_2023_1321_MOESM4_ESM.xlsx-S11_TSG_and_CIMP-index-Unnamed_1
Caption: Using multiomic analyses combining genomic, transcriptomic and epigenomic data on a novel cohort of **1**  Supplementary Tables 1–52
Genes (5): CBFA2T3, FBLN2, PRF1, SLC34A2, WT1

Column: 41588_2023_1321_MOESM4_ESM.xlsx-S32_Peaks-Unnamed_2
Caption: Using multiomic analyses combining genomic, transcriptomic and epigenomic data on a novel cohort of **1**  Supplementary Tables 1–52
Genes (24): CDKN2A, CDKN2B, DMRTA1, FOCAD, HACD4, IFNA1, IFNA10, IFNA13, IFNA14, IFNA16, IFNA17, IFNA2, IFNA21, IFNA4, IFNA5, IFNA6, IFNA7, IFNA8, IFNB1, IFNE, IFNW1, KLHL9, MLLT3, MTAP

Column: 41588_2023_1321_MOESM4_ESM.xlsx-S32_Peaks-Unnamed_3
Caption: Using multiomic analyses combining genomic, transcriptomic and epigenomic data on a novel cohort of **1**  Supplementary Tables 1–52
Genes (11): BAP1, DNAH1, GLYCTK, NISCH, NT5DC2, PBRM1, PHF7, SEMA3G, STAB1, TNNC1, UQCC5

Column: 41588_2023_1321_MOESM4_ESM.xlsx-S32_Peaks-Unnamed_4
Caption: Using multiomic analyses combining genomic, transcriptomic and epigenomic data on a novel cohort of **1**  Supplementary Tables 1–52
Genes (40): ACOT7, CA6, CAMTA1, CHD5, CLSTN1, DNAJC11, ENO1, ERRFI1, ESPN, GPR153, GPR157, H6PD, HES2, HES3, ICMT, KCNAB2, KLHL21, NOL9, NPHP4, PARK7, PER3, PHF13, PIK3CD, PLEKHG5, RERE, RNF207, RPL22, SLC25A33, SLC2A5, SLC2A7, SLC45A1, SPSB1, TAS1R1, THAP3, TMEM201, TNFRSF25, TNFRSF9, UTS2, VAMP3, ZBTB48

Column: 41588_2023_1321_MOESM4_ESM.xlsx-S32_Peaks-Unnamed_5
Caption: Using multiomic analyses combining genomic, transcriptomic and epigenomic data on a novel cohort of **1**  Supplementary Tables 1–52
Genes (238): ABRACL, ADAT2, ADGB, ADGRG6, AFG1L, AHI1, AIG1, AK9, AKAP12, AKAP7, ALDH8A1, AMD1, ARFGEF3, ARG1, ARHGAP18, ARID1B, ARMC2, ASCC3, ASF1A, ATG5, BCLAF1, BEND3, C6orf58, CALHM4, CALHM5, CALHM6, CCDC170, CCDC28A, CCN2, CCN6, CD164, CD24, CDC40, CDK19, CENPW, CEP57L1, CEP85L, CITED2, CLDN20, CLVS2, CNKSR3, COL10A1, CTAGE9, DCBLD1, DCPH1, DDO, DSE, ECHDC1, ECT2L, ENPP1, ENPP3, EPB41L2, EPM2A, ESR1, EYA4, FABP7, FAM162B, FAM184A, FAM229B, FBXO30, FBXO5, FIG4, FOXO3, FRK, FUCA2, FYN, GINM1, GJA1, GOPC, GPR6, GPRC6A, GRIK2, GRM1, GTF3C6, HACE1, HBS1L, HDAC2, HDDC2, HEBP2, HECA, HEY2, HINT3, HIVEP2, HS3ST5, HSF2, IFNGR1, IL20RA, IL22RA2, IPCEF1, IYD, KATNA1, KIAA0408, KPNA5, L3MBTL3, LAMA2, LAMA4, LATS1, LIN28B, LRP11, LTV1, MAN1A1, MAP3K5, MAP7, MARCKS, MCM9, MED23, METTL24, MICAL1, MOXD1, MTCL3, MTFR2, MTHFD1L, MTRES1, MTRF1L, MYB, MYCT1, NCOA7, NHSL1, NKAIN2, NMBR, NOX3, NR2E1, NT5DC1, NUP43, NUS1, OLIG3, OPRM1, OR2A4, OSTM1, PBOV1, PCMT1, PDE7B, PDSS2, PERP, PEX3, PEX7, PHACTR2, PKIB, PLAGL1, PLEKHG1, PLN, POPDC1, POPDC3, PPIL4, PPIL6, PPP1R14C, PRDM1, PREP, PTPRK, QRSL1, RAB32, RAET1E, RAET1G, RAET1L, REPS1, REV3L, RFPL4B, RFX6, RGS17, RMND1, RNF146, RNF217, ROS1, RPF2, RPS12, RSPH4A, RSPO3, RTN4IP1, RWDD1, SAMD3, SAMD5, SASH1, SCAF8, SCML4, SEC63, SERINC1, SESN1, SF3B5, SGK1, SHPRH, SLC16A10, SLC18B1, SLC22A16, SLC2A12, SLC35D3, SLC35F1, SLC60A2, SMLR1, SMPD2, SMPDL3A, SNX3, SOBP, STX11, STX7, STXBP5, SUMO4, SYNE1, TAAR1, TAAR2, TAAR5, TAAR6, TAAR8, TAAR9, TAB2, TBC1D32, TBPL1, TCF21, TFB1M, THEMIS, TIAM2, TMEM200A, TMEM244, TNFAIP3, TPD52L1, TRAF3IP2, TRAPPC3L, TRDN, TRMT11, TSPYL1, TSPYL4, TUBE1, TXLNB, ULBP1, ULBP2, ULBP3, UST, UTRN, VGLL2, VIP, VNN1, VNN2, VTA1, WASF1, ZBTB2, ZBTB24, ZC2HC1B, ZC3H12D, ZUP1

Column: 41588_2023_1321_MOESM4_ESM.xlsx-S32_Peaks-Unnamed_6
Caption: Using multiomic analyses combining genomic, transcriptomic and epigenomic data on a novel cohort of **1**  Supplementary Tables 1–52
Genes (200): ABCA4, ABCD3, ADAM30, ADORA3, AGL, AHCYL1, AKNAD1, ALG14, ALX3, AMIGO1, AMPD1, AMPD2, AMY1A, AMY1B, AMY1C, AMY2A, AMY2B, AP4B1, ARHGAP29, ATP1A1, ATP5PB, ATXN7L2, BARHL2, BCAR3, BCAS2, BCL2L15, BRDT, BTBD8, C1orf146, C1orf162, CAPZA1, CASQ2, CCDC18, CD101, CD2, CD53, CD58, CDC14A, CDC7, CELSR2, CEPT1, CFAP276, CHI3L2, CHIA, CIMAP3, CLCC1, CNN3, COL11A1, CSDE1, CSF1, CTTNBP2NL, CYB561D1, DBT, DCLRE1B, DDX20, DENND2C, DENND2D, DIPK1A, DNTTIP2, DPH5, DPYD, DR1, DRAM2, EEIG2, ELAPOR1, EPHX4, EPS8L3, EVI5, EXTL2, F3, FNBP1L, FNDC7, FRRS1, GCLM, GDAP2, GFI1, GLMN, GNAI3, GNAT2, GPR61, GPR88, GPSM2, GSTM1, GSTM2, GSTM3, GSTM4, GSTM5, HAO2, HENMT1, HFM1, HIPK1, HMGCS2, HSD3B1, HSD3B2, IGSF3, INKA2, KCNA10, KCNA2, KCNA3, KCNC4, KCND3, LAMTOR5, LRIF1, LRIG2, LRRC39, MAB21L3, MAGI3, MAN1A2, MOV10, MTF2, MYBPHL, NBPF4, NBPF6, NBPF8, NGF, NHLH2, NOTCH2, NRAS, NTNG1, OLFM3, OLFML3, OVGP1, PALMD, PHGDH, PHTF1, PLPPR4, PLPPR5, PPIAL4A, PPM1J, PRMT6, PROK1, PRPF38B, PSMA5, PSRC1, PTBP2, PTGFRN, PTPN22, RAP1A, RBM15, REG4, RHOC, RNPC3, RPAP2, RPL5, RSBN1, RTCA, RUMY2, RWDD3, S1PR1, SASS6, SEC22B, SETSIP, SIKE1, SLC16A1, SLC16A4, SLC22A15, SLC25A24, SLC30A7, SLC35A3, SLC44A3, SLC6A17, SLC71A1, SNX7, SORT1, SPAG17, SRGAP2C, ST7L, STRIP1, STXBP3, SYCP1, SYPL2, SYT6, TAF13, TAFA3, TBX15, TENT5C, TGFBR3, TLCD4, TLCD4-RWDD3, TMED5, TMEM167B, TMIGD3, TRIM33, TRIM45, TRMT13, TSHB, TSPAN2, TTF2, UBL4B, VANGL1, VAV3, VCAM1, VTCN1, WARS2, WDR3, WDR47, WDR77, WNT2B, ZNF644, ZNF697

Column: 41588_2023_1321_MOESM4_ESM.xlsx-S32_Peaks-Unnamed_7
Caption: Using multiomic analyses combining genomic, transcriptomic and epigenomic data on a novel cohort of **1**  Supplementary Tables 1–52
Genes (165): ABCC2, ACSL5, ACSM6, ACTR1A, ADD3, ADRA2A, ALDH18A1, ANKRD2, ARHGAP19, ARL3, ARMH3, AS3MT, ATP5MK, AVPI1, BBIP1, BLNK, BLOC1S2, BORCS7, BTRC, C10orf62, C10orf95, CALHM1, CALHM2, CALHM3, CC2D2B, CCNJ, CEP55, CFAP43, CFAP58, CHUK, CNNM1, CNNM2, COL17A1, COX15, CPN1, CRTAC1, CUEDC2, CUTC, CWF19L1, CYP17A1, CYP26A1, CYP26C1, CYP2C18, CYP2C19, CYP2C8, CYP2C9, DNMBP, DNTT, DPCD, DUSP5, ELOVL3, ENTPD1, ENTPD7, ERLIN1, EXOC6, EXOSC1, FBXL15, FBXW4, FFAR4, FGF8, FRA10AC1, FRAT1, FRAT2, GBF1, GOLGA7B, GOT1, GPAM, GSTO1, GSTO2, HABP2, HELLS, HIF1AN, HOGA1, HPS1, HPS6, HPSE2, INA, ITPRIP, KAZALD1, KCNIP2, LBX1, LCOR, LDB1, LGI1, LOXL4, LZTS2, MARVELD1, MMS19, MORN4, MRPL43, MXI1, MYOF, NDUFB8, NEURL1, NFKB2, NKX2-3, NOC3L, NOLC1, NPM3, NRAP, NT5C2, OGA, OPALIN, PAX2, PCGF6, PDCD11, PDCD4, PDE6C, PDLIM1, PDZD7, PGAM1, PI4K2A, PIK3AP1, PITX3, PKD2L1, PLCE1, POLL, PPRC1, PSD, PYROXD2, R3HCC1L, RBM20, RBP4, RPEL1, RRP12, SCD, SEC31B, SEMA4G, SFR1, SFRP5, SFXN2, SFXN3, SH3PXD2A, SHOC2, SLC25A28, SLC35G1, SLC68A1, SLF2, SLIT1, SLK, SMC3, SMNDC1, SORBS1, SORCS1, SORCS3, STN1, SUFU, TAF5, TBC1D12, TCF7L2, TCTN3, TECTB, TLL2, TLX1, TM9SF3, TRIM8, UBTD1, VTI1A, WBP1L, WNT8B, XPNPEP1, ZDHHC16, ZDHHC6, ZFYVE27, ZNF518A

Column: 41588_2023_1321_MOESM4_ESM.xlsx-S32_Peaks-Unnamed_8
Caption: Using multiomic analyses combining genomic, transcriptomic and epigenomic data on a novel cohort of **1**  Supplementary Tables 1–52
Genes (146): ACTC1, AFG2B, ANKRD63, AQR, ARHGAP11A, ARHGAP11B, AVEN, B2M, BAHD1, BLOC1S6, BMF, BUB1B, BUB1B-PAK6, C15orf62, CAPN3, CATSPER2, CCDC32, CCDC9B, CCNDBP1, CDAN1, CDIN1, CHAC1, CHP1, CHRM5, CHST14, CKMT1A, CKMT1B, COXFA4L3, CTDSPL2, DISP2, DLL4, DNAJC17, DPH6, DUOX1, DUOX2, DUOXA1, DUOXA2, EHD4, EIF2AK4, EIF3J, ELL3, EMC4, EMC7, EPB42, EXD1, FMN1, FRMD5, FSIP1, GANC, GATM, GCHFR, GJD2, GOLGA8A, GOLGA8B, GOLGA8H, GOLGA8K, GOLGA8N, GOLGA8O, GOLGA8T, GOLM2, GPR176, GREM1, HAUS2, HYPK, INAFM2, INO80, ITPKA, IVD, JMJD7, JMJD7-PLA2G4B, KATNBL1, KNL1, KNSTRN, LCMT2, LPCAT4, LRRC57, LTK, MAP1A, MAPDA, MAPKBP1, MEIS2, MFAP1, MGA, NDUFAF1, NOP10, NUSAP1, NUTM1, OIP5, PAK6, PATL2, PDIA3, PGBD4, PHGR1, PLA2G4B, PLA2G4D, PLA2G4E, PLA2G4F, PLCB2, PPIP5K1, PPP1R14D, RAD51, RASGRP1, RHOV, RMDN3, RPAP1, RPUSD2, RTF1, RYR3, SCG5, SERF2, SERINC4, SHF, SLC12A6, SLC28A2, SLC30A4, SNAP23, SORD, SPG11, SPINT1, SPRED1, SPTBN5, SQOR, SRP14, STARD9, STRC, TERB2, TGM5, TGM7, THBS1, TMCO5A, TMEM62, TMEM87A, TP53BP1, TRIM69, TSLIG3B, TTBK2, TUBGCP4, TYRO3, UBR1, VPS18, VPS39, WDR76, ZFYVE19, ZNF106, ZNF770, ZSCAN29

Column: 41588_2023_1321_MOESM4_ESM.xlsx-S32_Peaks-Unnamed_9
Caption: Using multiomic analyses combining genomic, transcriptomic and epigenomic data on a novel cohort of **1**  Supplementary Tables 1–52
Genes (256): AASS, ABCB8, ABCF2, ACTR3B, ACTR3C, ADCK2, AGAP3, AGBL3, AGK, AHCYL2, AKR1B1, AKR1B10, AKR1B15, AKR1D1, AOC1, ARF5, ARHGEF35, ARHGEF5, ASB10, ASB15, ASIC3, ATG9B, ATP6V0A4, ATP6V0E2, ATP6V1F, BPGM, BRAF, C7orf33, CADPS2, CALD1, CALU, CASP2, CCDC136, CDK5, CEP41, CHCHD3, CHPF2, CHRM2, CLCN1, CLEC2L, CLEC5A, CNOT4, CNPY1, CNTNAP2, COPG2, CPA1, CPA2, CPA4, CPA5, CPED1, CREB3L2, CRYGN, CTAGE15, CTAGE4, CTAGE6, CTAGE8, CUL1, CYREN, DENND11, DENND2A, DGKI, DNAJB6, DPP6, DRC11L, DYNC2I1, EN2, EPHA1, EPHB6, ESYT2, EXOC4, EZH2, FAM131B, FAM180A, FAM3C, FASTK, FEZF1, FLNC, FMC1, FMC1-LUC7L2, FSCN3, GALNT11, GALNTL5, GARIN1A, GARIN1B, GBX1, GCC1, GIMAP1, GIMAP1-GIMAP5, GIMAP2, GIMAP4, GIMAP5, GIMAP6, GIMAP7, GIMAP8, GPR37, GRM8, GSTK1, HILPDA, HIPK2, HTR5A, HYAL4, IFT56, IMPDH1, ING3, INSIG1, IQUB, IRF5, KCND2, KCNH2, KCP, KDM7A, KEL, KIAA1549, KLF14, KLHDC10, KLRG2, KMT2C, KRABD3, LEP, LMBR1, LMOD2, LOC728743, LRGUK, LRRC4, LRRC61, LUC7L2, MEST, METTL2B, MGAM, MGAM2, MKLN1, MKRN1, MNX1, MRPS33, NCAPG2, NDUFA5, NDUFB2, NOBOX, NOM1, NOS3, NRF1, NUB1, NUP205, OPN1SW, OR2A1, OR2A12, OR2A14, OR2A2, OR2A25, OR2A5, OR2A7, OR2F1, OR2F2, OR6B1, OR6V1, OR9A2, OR9A4, PARP12, PAX4, PAXIP1, PDIA4, PIP, PLXNA4, PODXL, POT1, PRKAG2, PRRT4, PRSS1, PRSS2, PRSS37, PRSS58, PTN, PTPRN2, PTPRZ1, RAB19, RARRES2, RBM28, RBM33, REPIN1, RHEB, RNF133, RNF148, RNF32, SHH, SLC13A1, SLC13A4, SLC35B4, SLC37A3, SLC4A2, SMARCD3, SMKR1, SMO, SND1, SOFU1, SPAM1, SSBP1, SSMEM1, STMP1, STRA8, STRIP2, SVOPL, TAS2R16, TAS2R3, TAS2R38, TAS2R39, TAS2R4, TAS2R40, TAS2R41, TAS2R5, TAS2R60, TBXAS1, TCAF1, TCAF2, TMEM139, TMEM140, TMEM176A, TMEM176B, TMEM178B, TMEM209, TMEM213, TMEM229A, TMUB1, TNPO3, TPK1, TRIM24, TRPV5, TRPV6, TSGA13, TSPAN12, TSPAN33, UBE2H, UBE3C, UBN2, VIPR2, WASL, WDR86, WDR91, WEE2, WNT16, XRCC2, ZC3HAV1, ZC3HAV1L, ZC3HC1, ZNF212, ZNF282, ZNF398, ZNF425, ZNF467, ZNF746, ZNF775, ZNF777, ZNF783, ZNF786, ZNF800, ZNF862, ZYX

Column: 41588_2023_1321_MOESM4_ESM.xlsx-S32_Peaks-Unnamed_10
Caption: Using multiomic analyses combining genomic, transcriptomic and epigenomic data on a novel cohort of **1**  Supplementary Tables 1–52
Genes (292): AAMP, ABCA12, ABCB6, ABI2, ACADL, ACKR3, ACSL3, ADAM23, AGAP1, AGFG1, AGXT, ALPG, ALPI, ALPP, ALS2, ANKMY1, ANKZF1, ANO7, AOX1, AP1S3, AQP12A, AQP12B, ARL4C, ARMC9, ARPC2, ASB1, ASB18, ASIC4, ATG16L1, ATG4B, ATG9A, ATIC, B3GNT7, BARD1, BCS1L, BMPR2, BOK, BZW1, C2orf72, C2orf80, CAB39, CAPN10, CARF, CASP10, CASP8, CATIP, CATSPERT, CCL20, CCNYL1, CD28, CDK15, CDK5R2, CFAP65, CFLAR, CHPF, CHRND, CHRNG, CLK1, CMKLR2, CNOT9, CNPPD1, COL4A3, COL4A4, COL6A3, COPS7B, COPS8, COPS9, CPO, CPS1, CREB1, CRYBA2, CRYGA, CRYGB, CRYGC, CRYGD, CTDSP1, CTLA4, CUL3, CXCR1, CXCR2, CYP20A1, CYP27A1, D2HGDH, DAW1, DES, DGKD, DIS3L2, DNAJB2, DNER, DNPEP, DOCK10, DRC11, DTYMK, DUSP28, DYTN, ECEL1, EEF1B2, EFHD1, EIF4E2, EPHA4, ERBB4, ERFE, ESPNL, FAM117B, FAM124B, FARP2, FARSB, FASTKD2, FBXO36, FEV, FLACC1, FN1, FZD5, FZD7, GAL3ST2, GBX2, GIGYF2, GLB1L, GMPPA, GPBAR1, GPC1, GPR35, GPR55, HDAC4, HDLBP, HES6, HJURP, HTR2B, HYCC2, ICA1L, ICOS, IDH1, IFT54, IGFBP2, IGFBP5, IHH, IKZF2, ILKAP, ING5, INHA, INO80D, INPP5D, IRS1, ITM2C, KANSL1L, KCNE4, KCNJ13, KCTD18, KIAA2012, KIF1A, KLF7, KLHL30, LANCL1, LRRFIP1, MAB21L4, MAP2, MDH1B, METTL21A, MFF, MLPH, MOGAT1, MPP4, MREG, MROH2A, MRPL44, MTERF4, MYL1, NBEAL1, NDUFA10, NDUFB3, NDUFS1, NEU2, NEU4, NGEF, NHEJ1, NIF3L1, NMUR1, NOP58, NPPC, NRP2, NUCLEOLIN, NYAP2, OBSL1, OR6B2, OR6B3, ORC2, OTOS, PARD3B, PASK, PAX3, PDCD1, PDE6D, PECR, PER2, PID1, PIKFYVE, PLCD4, PLEKHM3, PNKD, PPIL3, PPP1R7, PRKAG3, PRLH, PRSS56, PSMD1, PTH2R, PTMA, PTPRN, RAB17, RAMP1, RAPH1, RBM44, RESP18, RETREG2, RHBDD1, RNF25, RNPEPL1, RPE, RPL37A, RTP5, RUFY4, SAG, SCG2, SCLY, SERPINE2, SGO2, SGPP2, SH3BP4, SLC11A1, SLC16A14, SLC19A3, SLC23A3, SLC4A3, SMARCAL1, SNED1, SNORC, SP100, SP110, SP140, SP140L, SPAG16, SPATA3, SPATS2L, SPEG, SPHKAP, SPP2, STK11IP, STK16, STK25, STK36, STRADB, SUMO1, TEX44, THAP4, TIGD1, TM4SF20, TMBIM1, TMEM169, TMEM198, TMEM237, TNP1, TNS1, TRAK2, TRIP12, TRPM8, TTLL4, TUBA4A, TUBA4B, TWIST2, UBE2F, UGT1A1, UGT1A10, UGT1A3, UGT1A4, UGT1A5, UGT1A6, UGT1A7, UGT1A8, UGT1A9, UNC80, USP37, USP40, VIL1, VWC2L, WDFY1, WDR12, WNT10A, WNT6, XRCC5, ZDBF2, ZFAND2B, ZNF142

Column: 41588_2023_1321_MOESM4_ESM.xlsx-S32_Peaks-Unnamed_12
Caption: Using multiomic analyses combining genomic, transcriptomic and epigenomic data on a novel cohort of **1**  Supplementary Tables 1–52
Genes (511): AADAT, AASDH, ABCE1, ABCG2, ABHD18, ABRAXAS1, ACSL1, ADAD1, ADAM29, ADAMTS3, ADGRL3, ADH1A, ADH1B, ADH1C, ADH4, ADH5, ADH6, ADH7, AFF1, AFG2A, AFM, AFP, AGA, AIMP1, ALB, ALPK1, AMBN, AMTN, ANAPC10, ANK2, ANKRD17, ANKRD37, ANKRD50, ANTXR2, ANXA10, ANXA3, ANXA5, AP1AR, APELA, AREG, ARFIP1, ARHGAP10, ARHGAP24, ARHGEF38, ARL9, ARLN, ARSJ, ART3, ASB5, ASIC5, ATOH1, BANK1, BBS12, BBS7, BDH2, BLTP1, BMP2K, BMP3, BMPR1B, BTC, C4orf17, C4orf33, C4orf36, C4orf46, C4orf51, CABS1, CAMK2D, CASP3, CASP6, CBR4, CCDC110, CCDC158, CCNA2, CCNG2, CCNI, CCSER1, CDKL2, CDKN2AIP, CDS1, CENPC, CENPE, CENPU, CEP135, CEP44, CFAP299, CFAP96, CFAP97, CFI, CHIC2, CISD2, CLCN3, CLDN22, CLDN24, CLGN, CLOCK, CNOT6L, COL25A1, COPS4, COQ2, COX18, CPE, CRACD, CSN1S1, CSN2, CSN3, CTSO, CWH43, CXCL1, CXCL10, CXCL11, CXCL13, CXCL2, CXCL3, CXCL5, CXCL6, CXCL8, CXCL9, CXXC4, CYP2U1, CYP4V2, DAPP1, DCHS2, DCK, DCLK2, DCTD, DCUN1D4, DDIT4L, DDX60, DDX60L, DKK2, DMP1, DNAJB14, DSPP, DUX4, EDNRA, EGF, EIF4E, ELF2, ELMOD2, ELOVL6, EMCN, ENAM, ENOPH1, ENPEP, ENPP6, EPGN, EPHA5, EREG, ERVMER34-1, ETFDH, ETNPPL, EXOC1, EXOSC9, F11, FABP2, FAM13A, FAM149A, FAM241A, FAM47E, FAM47E-STBD1, FAT1, FAT4, FBXO8, FBXW7, FDCSP, FGA, FGB, FGF2, FGF5, FGG, FHDC1, FHIP1A, FIP1L1, FNIP2, FRAS1, FREM3, FRG1, FRG2, FRYL, FSTL5, G3BP2, GAB1, GALNT7, GALNTL6, GAR1, GASK1B, GATB, GC, GIMD1, GK2, GK3, GLRA3, GLRB, GNRHR, GPAT3, GPM6A, GPRIN3, GRIA2, GRID2, GRSF1, GSTCD, GSX2, GUCY1A1, GUCY1B1, GYPA, GYPB, GYPE, H2AZ1, HADH, HAND2, HELQ, HELT, HERC3, HERC5, HERC6, HHIP, HMGB2, HNRNPD, HNRNPDL, HOPX, HPF1, HPGD, HPGDS, HPSE, HSD17B11, HSD17B13, HSPA4L, HTN1, HTN3, IBSP, IGFBP7, IL15, IL2, IL21, ING2, INPP4B, INTS12, INTU, IRF2, JADE1, JCHAIN, KDR, KIT, KLHL2, KLHL8, KLKB1, LAMTOR3, LARP1B, LARP7, LEF1, LIN54, LNX1, LRAT, LRBA, LRIT3, LRP2BP, LRRC66, LSM6, MAB21L2, MAD2L1, MAML3, MANBA, MAP9, MAPK10, MCUB, MEPE, METAP1, METTL14, MFAP3L, MFSD8, MGARP, MGAT4D, MGST2, MMAA, MMRN1, MND1, MOB1B, MRPL1, MRPS18C, MSMO1, MTHFD2L, MTNR1A, MTTP, MUC7, MYOZ2, NAA11, NAA15, NAAA, NAF1, NAP1L5, NDNF, NDST3, NDST4, NDUFC1, NEIL3, NEK1, NEUROG2, NFKB1, NKX6-1, NMU, NOA1, NOAZFP, NOCT, NPFFR2, NPNT, NPY1R, NPY2R, NPY5R, NR3C2, NUDT6, NUDT9, NUP54, OCIAD1, OCIAD2, ODAM, ODAPH, OPRPN, OSTC, OTUD4, PABPC4L, PAICS, PALLD, PAPSS1, PAQR3, PARM1, PCDH10, PCDH18, PDCL2, PDE5A, PDGFC, PDGFRA, PDHA2, PDLIM3, PDLIM5, PF4, PF4V1, PGRMC2, PIGY, PITX2, PKD2, PLA2G12A, PLAC8, PLK4, PLRG1, POLR2B, POU4F2, PPA2, PPAT, PPBP, PPEF2, PPID, PPM1K, PPP3CA, PRDM5, PRDM8, PRIMPOL, PRKG2, PRMT9, PRR27, PRSS12, PRSS48, PTPN13, QRFPR, RAB33B, RAP1GDS1, RAPGEF2, RASGEF1B, RASL11B, RASSF6, RBM46, RCHY1, REST, RNF150, RNF175, RPL34, RPS3A, RRH, RUFY3, RWDD4, RXFP1, SAP30, SCARB2, SCD5, SCFD2, SCLT1, SCOC, SCRG1, SDAD1, SEC24B, SEC24D, SEC31A, SETD7, SFRP2, SGCB, SGMS2, SH3D19, SH3RF1, SHROOM3, SLAIN2, SLC10A4, SLC10A6, SLC10A7, SLC25A31, SLC25A4, SLC39A8, SLC4A4, SLC7A11, SLC9B1, SLC9B2, SMAD1, SMARCA5, SMARCAD1, SMIM31, SMIM43, SMR3A, SMR3B, SNCA, SNX25, SORBS2, SOWAHB, SPARCL1, SPATA18, SPATA4, SPCS3, SPINK2, SPMAP2L, SPMIP2, SPOCK3, SPP1, SPRY1, SRD5A3, SRP72, STAP1, STATH, STBD1, STOX2, STPG2, SULT1B1, SULT1E1, SYNPO2, TACR3, TBC1D9, TBCK, TDO2, TECRL, TENM3, TET2, THAP6, THAP9, TIFA, TIGD2, TIGD4, TKTL2, TLL1, TLR2, TLR3, TMA16, TMEM131L, TMEM144, TMEM150C, TMEM154, TMEM165, TMEM184C, TMEM192, TMPRSS11A, TMPRSS11B, TMPRSS11D, TMPRSS11E, TMPRSS11F, TNIP3, TRAM1L1, TRAPPC11, TRIM2, TRIM60, TRIM61, TRIML1, TRIML2, TRMT10A, TRPC3, TSPAN5, TTC29, UBA6, UBE2D3, UCP1, UFSP2, UGT2A1, UGT2A2, UGT2A3, UGT2B10, UGT2B11, UGT2B15, UGT2B17, UGT2B28, UGT2B4, UGT2B7, UGT8, UNC5C, USO1, USP38, USP46, USP53, UTP3, VEGFC, WDFY3, WDR17, WWC2, YTHDC1, ZAR1, ZFP42, ZGRF1, ZNF827

Column: 41588_2023_1321_MOESM4_ESM.xlsx-S32_Peaks-Unnamed_13
Caption: Using multiomic analyses combining genomic, transcriptomic and epigenomic data on a novel cohort of **1**  Supplementary Tables 1–52
Genes (393): ABCA4, ABCD3, ACADM, ACOT11, ADAM30, ADGRL2, ADGRL4, ADORA3, AGBL4, AGL, AHCYL1, AK4, AK5, AKNAD1, ALG14, ALG6, ALX3, AMIGO1, AMPD1, AMPD2, AMY1A, AMY1B, AMY1C, AMY2A, AMY2B, ANGPTL3, ANKRD13C, AP4B1, ARHGAP29, ASB17, ATG4C, ATP1A1, ATP5PB, ATXN7L2, BARHL2, BCAR3, BCAS2, BCL10, BCL2L15, BEND5, BRDT, BSND, BTBD8, BTF3L4, C1orf141, C1orf146, C1orf162, C1orf185, C1orf52, C1orf87, C8A, C8B, CACHD1, CAPZA1, CASQ2, CC2D1B, CCDC18, CCN1, CD101, CD2, CD53, CD58, CDC14A, CDC7, CDCP2, CDKN2C, CELSR2, CEPT1, CFAP276, CHI3L2, CHIA, CIMAP2, CIMAP3, CLCA1, CLCA2, CLCA4, CLCC1, CNN3, COA7, COL11A1, COL24A1, CPT2, CRYZ, CSDE1, CSF1, CTBS, CTH, CTTNBP2NL, CYB561D1, CYB5R5, CYP2J2, CZIB, DAB1, DBT, DCLRE1B, DDAH1, DDX20, DENND2C, DENND2D, DEPDC1, DHCR24, DIO1, DIPK1A, DIRAS3, DMRTA2, DMRTB1, DNAI3, DNAI4, DNAJB4, DNAJC6, DNASE2B, DNTTIP2, DOCK7, DPH5, DPYD, DR1, DRAM2, DYNLT5, ECHDC2, EEIG2, EFCAB7, ELAPOR1, ELAVL4, EPHX4, EPS15, EPS8L3, ERICH3, EVI5, EXTL2, F3, FAF1, FAM151A, FGGY, FNBP1L, FNDC7, FOXD3, FPGT, FPGT-TNNI3K, FRRS1, FUBP1, FYB2, GADD45A, GBP1, GBP2, GBP3, GBP4, GBP5, GBP6, GBP7, GCLM, GDAP2, GFI1, GIPC2, GLIS1, GLMN, GNAI3, GNAT2, GNG12, GNG5, GPR61, GPR88, GPSM2, GPX7, GSTM1, GSTM2, GSTM3, GSTM4, GSTM5, GTF2B, HAO2, HENMT1, HFM1, HIPK1, HMGCS2, HOOK1, HS2ST1, HSD3B1, HSD3B2, IFI44, IFI44L, IFT25, IGSF3, IL12RB2, IL23R, INKA2, INSL5, ITGB3BP, JAK1, JUN, KANK4, KCNA10, KCNA2, KCNA3, KCNC4, KCND3, KTI12, KYAT3, L1TD1, LAMTOR5, LDLRAD1, LEPR, LEPROT, LHX8, LMO4, LPAR3, LRIF1, LRIG2, LRP8, LRRC39, LRRC40, LRRC42, LRRC7, LRRC8B, LRRC8C, LRRC8D, LRRIQ3, MAB21L3, MAGI3, MAGOH, MAN1A2, MCOLN2, MCOLN3, MIER1, MIGA1, MOV10, MROH7, MRPL37, MSH4, MTF2, MYBPHL, MYSM1, NBPF4, NBPF6, NBPF8, NDC1, NEGR1, NEXN, NFIA, NGF, NHLH2, NOTCH2, NRAS, NRDC, NTNG1, ODF2L, OLFM3, OLFML3, OMA1, ORC1, OSBPL9, OVGP1, PALMD, PARS2, PATJ, PCSK9, PDE4B, PGM1, PHGDH, PHTF1, PIGK, PKN2, PLPP3, PLPPR4, PLPPR5, PODN, PPIAL4A, PPM1J, PRKAA2, PRKACB, PRMT6, PROK1, PRPF38A, PRPF38B, PSMA5, PSRC1, PTBP2, PTGER3, PTGFR, PTGFRN, PTPN22, RAB3B, RABGGTB, RAP1A, RAVER2, RBM15, RBMXL1, REG4, RHOC, RNF11, RNPC3, ROR1, RPAP2, RPE65, RPF1, RPL5, RSBN1, RTCA, RUMY2, RWDD3, S1PR1, SAMD13, SASS6, SCP2, SEC22B, SERBP1, SETSIP, SGIP1, SH3GLB1, SHISAL2A, SIKE1, SLC16A1, SLC16A4, SLC1A7, SLC22A15, SLC25A24, SLC30A7, SLC35A3, SLC35D1, SLC44A3, SLC44A5, SLC6A17, SLC71A1, SNX7, SORT1, SPAG17, SPATA1, SRGAP2C, SRSF11, SSBP3, SSX2IP, ST6GALNAC3, ST6GALNAC5, ST7L, STRIP1, STXBP3, SYCP1, SYDE2, SYPL2, SYT6, TACSTD2, TAF13, TAFA3, TBX15, TCEANC2, TENT5C, TGFBR3, TLCD4, TLCD4-RWDD3, TM2D1, TMED5, TMEM167B, TMEM59, TMEM61, TMIGD3, TNNI3K, TRIM33, TRIM45, TRMT13, TSHB, TSPAN2, TTC22, TTC39A, TTC4, TTF2, TTLL7, TUT4, TXNDC12, TYW3, UBE2U, UBL4B, USP1, USP24, USP33, VANGL1, VAV3, VCAM1, VTCN1, WARS2, WDR3, WDR47, WDR77, WLS, WNT2B, YIPF1, ZFYVE9, ZNF326, ZNF644, ZNF697, ZNHIT6, ZRANB2, ZYG11A, ZYG11B, ZZZ3

Column: 41588_2023_1321_MOESM4_ESM.xlsx-S37_CNV_clonality-Unnamed_2
Caption: Using multiomic analyses combining genomic, transcriptomic and epigenomic data on a novel cohort of **1**  Supplementary Tables 1–52
Genes (27): B2M, BAP1, CDKN2A, CDKN2B, CNTNAP2, DLG2, DNAH1, EZH2, FAT3, FBXW7, GRM8, LATS2, LINGO2, MGA, MTAP, MYH9, NCOR1, NF2, NIN, PBRM1, PTCH1, PTPRD, RBFOX1, SMYD3, TP53, WT1, WWOX

Column: 41588_2023_1321_MOESM4_ESM.xlsx-S43_Fusion-Unnamed_1
Caption: Using multiomic analyses combining genomic, transcriptomic and epigenomic data on a novel cohort of **1**  Supplementary Tables 1–52
Genes (252): AACS, ABL2, ABLIM1, ACADL, ADAMTSL1, ADGRG6, AGO3, AHSA1, AKAP13, ANAPC1, ANO6, ARHGAP21, ARHGAP23, ARHGAP5, ARHGEF10, ARID2, ARID5B, ARL6IP5, ASPH, ATAD1, ATF6, ATOSA, B3GLCT, BAP1, BBX, BCAT1, BPNT2, BRMS1L, BRWD3, BTBD7, CAMSAP2, CAPS2, CASP6, CBARP, CCAR1, CCDC91, CCNI, CCNY, CD302, CD59, CD99L2, CDC42BPA, CDCP1, CDH11, CENPC, CEP170, CEP290, CEP350, CHD9, CILK1, CLDN15, CLIC4, CLPTM1L, CLSTN1, COLQ, CPED1, CREBL2, CSF1, CSGALNACT1, CSNK1A1, DAB2, DAZAP1, DDX1, DDX10, DDX60L, DHRS3, DNAJA2, DNAJC13, DNHD1, DYNC2H1, DYRK1A, EEIG2, EGLN1, EIF3H, ELK4, EZR, FAM120A, FAR1, FHIP1B, FLNC, FMC1-LUC7L2, FOXK2, FSAF1, GALK2, GALNT13, GART, GATC, GDI2, GLIPR1L1, GLUL, GMPS, GNAI3, GNAQ, GPATCH2, GPD2, GRB2, GXYLT1, HADHA, HERC3, HMGXB3, HNRNPD, HNRNPH3, IAH1, IL10RB, ILF3, ITCH, ITFG1, ITGA8, ITPK1, ITSN1, KAT14, KDM2A, KIAA0232, LRP1, LUC7L2, MALT1, MAPKAPK2, MBP, MCRS1, MEIS2, MELK, MGA, MITF, MRPS16, MTAP, MTRR, MVB12B, MYLK3, MYOF, MYOM2, NDUFAB1, NF1, NF2, NSD1, NUAK2, NUP133, NUP98, NXF1, OSBPL7, P4HA1, PACRGL, PAPOLA, PAPPA2, PARP8, PATL1, PHLPP2, PIGU, PIK3R1, PLA2R1, PLGRKT, PPP2CA, PRR12, PSMD14, PTEN, PTP4A2, PTPRK, PTPRU, PUM1, PUS7L, QARS1, QKI, RAB11A, RAB2A, RAB4A, RASA1, RAVER1, RB1, RBFOX1, RCOR3, RDH10, RDH13, RHOA, RIOK3, ROR1, RPL29, RSRC2, SAR1A, SCAF4, SEC22B, SEC63, SERPINH1, SETD2, SFMBT1, SGPP2, SH3PXD2A, SLC25A38, SMAP1, SMIM7, SMPD2, SNAPC3, SNRNP200, SNRNP40, SNX30, SNX7, SOX5, SPECC1, SPRED1, SPRTN, SRC, SRP72, STAB1, STXBP6, SUCLG2, TADA3, TANC2, TBC1D8, TBL1XR1, TCF7L2, TERF2, TGFB1, THAP12, TIAM1, TMCC1, TMEM254, TOP2B, TOX4, TP53, TRABD, TRIO, TRIP12, TTC12, TTC17, TUBB3, U2SURP, UBA3, ULK4, USH2A, USP32, UTRN, VEZF1, VIPR2, VPS13A, VPS13D, VPS53, WAC, WDFY3, WDFY4, WFDC9, WWC3, WWOX, ZBTB41, ZBTB43, ZCCHC17, ZDHHC2, ZDHHC21, ZFPM2, ZFY, ZMIZ1, ZMYM2, ZNF641, ZNF699, ZYX

Column: 41588_2023_1321_MOESM4_ESM.xlsx-S43_Fusion-Unnamed_2
Caption: Using multiomic analyses combining genomic, transcriptomic and epigenomic data on a novel cohort of **1**  Supplementary Tables 1–52
Genes (158): ABHD14A-ACY1, ABHD14B, ABLIM1, ACTR3C, ADAMTS12, ADGRE5, AK2, ANGPTL2, ANKRD18A, ANKRD28, ANO4, ARPC4, ARPC4-TTLL3, ATAD1, ATF7, ATG7, B9D2, BACH1, BTBD10, C19orf44, CALB2, CAPS2, CAV3, CBR3, CFAP70, CHD7, CLEC5A, COL18A1, COL9A3, COQ8B, COX6A1, CPNE4, CPSF3, CPT1C, CREBL2, CRYAB, CSGALNACT1, CSMD2, CTNNA3, CYB5B, DLX5, DNAH1, DOCK10, ELK4, ETV1, F13B, FAM120A, FAR2, FBXO36, FIG4, GALNT13, GCLM, GLIPR1L1, GLRX2, HSD17B12, IL36R, IL3RA, LGALS8, LGI1, LHX4, MAP2, MAP3K8, MAPK10, MBOAT2, MDFIC2, MERTK, MGAM, MUC4, MYLK3, NCAM1, NREP, NRG1, NT5DC4, NUAK2, NUBPL, OPTN, OXTR, PADI4, PARG, PBRM1, PDE10A, PDHX, PEX26, PGF, PHB1, PITPNM2, PLCL2, POU2AF1, PPA1, PPHLN1, PPP1R1C, PRKN, PRPF40B, PTPN14, PTPN2, PTPRR, PWWP3A, QSOX1, RALB, RASGEF1B, RBL2, RBMS3, RFX2, RFX3, RHBDL2, RPL29, SAMSN1, SBNO2, SCML4, SERPINA5, SETD2, SH3BGRL3, SHROOM2, SLC25A19, SLC25A24, SLC9A9, SMG6, SNRPN, SNX7, SPANXN2, SPINT1, ST6GALNAC5, STARD6, STAU2, STIM1, STK38L, STX5, SUPT3H, SUV39H2, SYNE3, SYTL3, TBXAS1, TCF25, TCF7L2, TECR, TMCC2, TMEM182, TMEM254, TMEM255B, TRAPPC11, TRAT1, TRIM67, UBA3, ULK4, USH2A, VAC14, VASH2, VEZF1, VIPAS39, VTA1, WFDC13, XKR4, ZBTB41, ZCCHC17, ZDHHC15, ZDHHC2, ZNF418, ZNF678

Column: 41588_2023_1321_MOESM4_ESM.xlsx-S47_Alterations_-_MOFA_factors-Unnamed_17; 41588_2023_1321_MOESM4_ESM.xlsx-S47_Alterations_-_MOFA_factors-Unnamed_34; 41588_2023_1321_MOESM4_ESM.xlsx-S48_Alterations_-_Archetypes-Unnamed_14; 41588_2023_1321_MOESM4_ESM.xlsx-S48_Alterations_-_Archetypes-Unnamed_28
Caption: Using multiomic analyses combining genomic, transcriptomic and epigenomic data on a novel cohort of **1**  Supplementary Tables 1–52
Genes (61): ABCB5, ADGRL4, AGBL1, ANKS1B, ANTXR2, ARHGAP5, BAP1, CDKN2A, CNTNAP2, CSMD1, CTNNA3, DDX3X, DLG2, DNAH1, DNMT3B, EYS, EZH2, FAT3, FBXW7, FGF12, GPC5, GRM8, HLA-A, KCNH7, KMT2D, LATS2, LINGO2, LRP1B, MGA, MTAP, MYH9, MYO5A, NCOR1, NCOR2, NF1, NF2, NIN, NRG1, PBRM1, PCDH15, PIK3CA, PLCB1, PTCH1, PTK2, PTPRD, RBFOX1, RHOA, ROBO2, SETD2, SETDB1, SGCZ, SLC24A2, SMYD3, SRGAP3, TP53, TRAF7, TTC28, UNC79, USH2A, WNK2, WWOX

Column: 41588_2023_1321_MOESM7_ESM.xlsx-Oncogene_overexpression-Gene
Genes (30): ACE, APPBP2, BCAS3, BRIP1, CA4, CCDC47, CD79B, CYB561, DCAF7, DDX42, FTSJ3, HEATR6, INTS2, LIMD2, MAP3K3, MARCHF10, MED13, METTL2A, MRC2, NACA2, PPM1D, PSMC5, SMARCD2, STRADA, TACO1, TANC2, TBX2, TBX4, TLK2, USP32
